Paper: PMC10907629
Gene lists read by software from the paper's tables and supplementary files (Rummagene). Names were converted to human gene symbols, whatever the organism studied; row order is not kept.

Column: 41698_2024_546_MOESM3_ESM.xlsx-Supplementary_Data_2-Unnamed_8
Genes (16): CTNNB1, MITF, JUN, MYB, OGN, HMGA1, MAFB, CDX2, BCL11A, FEV, ETV4, MYC, PPARG, BCL3, PAX8, ATF1

Column: 41698_2024_546_MOESM3_ESM.xlsx-Supplementary_Data_2-Unnamed_9
Genes (9): CEBPA, RUNX1, TP53, ATM, TCF3, WT1, NF1, CREB1, BRCA1

Column: 41698_2024_546_MOESM3_ESM.xlsx-Supplementary_Data_3-Unnamed_1; 41698_2024_546_MOESM3_ESM.xlsx-Supplementary_Data_3-Unnamed_2
Genes (89): POPDC2, FAM184A, CELSR2, FRMD3, ELP3, ABCA1, FCAR, TRIM68, TMEM273, TK2, SCIN, UROS, RABGAP1L, PGRMC2, PXDN, SEC24D, CKLF, ASF1A, PRRT4, ABCA9, C11orf98, ZBTB37, GYPE, FAM174B, KLHL20, CSKMT, LRRN2, MRPS14, KIR2DL1, TMEM106B, POFUT1, SCARA5, KIR3DL1, CMTM1, ABCA6, CACYBP, FREM3, DNAJC3, KIR3DL2, PHF10, ALDH8A1, MCM9, GFM1, NRIP2, DARS2, ROM1, SEC24B, CDC50A, CBLB, STAC, DRGX, FANK1, SLC35F4, WDR27, DHX32, CD82, PRDX6, MED21, C6orf120, CDS2, ERMARD, SLC9C2, HBS1L, MGAT5, BASP1, PRKCE, SERPINC1, LBHD1, MCUB, KLHL14, COX17, KIR2DS4, ARPP21, RAPGEF4, KIR2DL4, VWDE, GPD2, RC3H1, GYPB, KCND3, ELAPOR1, MRPL50, CAPN9, TSPAN13, CLCC1, DTNBP1, TNFSF4, BEAN1, ANKRD45

Column: 41698_2024_546_MOESM3_ESM.xlsx-Supplementary_Data_4-Unnamed_1; 41698_2024_546_MOESM3_ESM.xlsx-Supplementary_Data_4-Unnamed_2
Genes (53): DNAJC3, FAM174B, ELAPOR1, ABCA6, KIR3DL2, DARS2, GYPE, MED21, ALDH8A1, TMEM106B, SEC24D, COX17, PRDX6, CDC50A, ANKRD45, TK2, RABGAP1L, TSPAN13, TMEM273, NRIP2, VWDE, DHX32, KLHL20, KIR2DS4, CACYBP, ZBTB37, CD82, CKLF, CBLB, KIR3DL1, GFM1, RAPGEF4, PRKCE, ELP3, POFUT1, SERPINC1, STAC, HBS1L, C6orf120, ABCA1, CELSR2, CSKMT, WDR27, ASF1A, SLC9C2, BEAN1, PXDN, TRIM68, DTNBP1, UROS, ABCA9, KIR2DL1, PGRMC2

Column: 41698_2024_546_MOESM3_ESM.xlsx-Supplementary_Data_4-Unnamed_4; 41698_2024_546_MOESM3_ESM.xlsx-Supplementary_Data_4-Unnamed_5
Genes (215): NCSTN, ERBB2, LLGL2, WNT9A, NUMBL, CHEK2, SHC2, SOS2, MFAP5, GSK3B, FNTA, PPP1CA, DTX3, MLST8, HES1, CCND2, PSENEN, SAP30, MLX, MAML3, DKK3, DVL2, RAPGEF1, PIN1, PORCN, DEPTOR, WNT11, DEPDC5, MAP2K2, WNT16, MDM2, TLE2, MTOR, MAPK3, CBLC, RB1, LFNG, MAX, NDP, EGFL7, NRAS, MRAS, ALK, MXD1, E2F3, WNT5B, CUL3, APC, FAT2, FZD8, PDK1, WNT7B, WNT2, SNW1, MFAP2, ARRDC1, FHL1, FZD6, RPTOR, PSEN1, RHEB, HDAC2, KEAP1, CRB1, RAC1, NF2, TP53, TAOK1, ITCH, FBXW7, CNTN1, HEYL, TCF7L2, FGFR3, DLL4, FNTB, LATS2, TEAD1, DAB2IP, NTRK1, MXD4, RNF43, CRB3, SHC4, NFE2L2, WNT7A, WNT4, RASAL1, FZD1, TSC1, ACVR1B, NOTCH1, ABL1, TCF7, AXIN1, RPS6KA3, LRP5, MNT, NCOR1, PIK3R2, CTNNB1, MGA, ZNRF3, CUL1, SKP1, MYCL, CBLB, IRS1, STK4, MYC, LGR5, WNT8B, WNT8A, HES4, DKK2, FZD2, FZD5, RASGRF2, RASGRP3, HEY1, DKK4, KAT2B, WNT10A, WIF1, IGF1R, AXIN2, LGR4, TGFBR1, PTPN11, HES2, KDM5A, EP300, RET, TGFBR2, TLE3, FGFR4, SAV1, WNT1, MFNG, LATS1, CTBP2, PIK3R1, E2F1, MAPKAP1, PLXNB1, FZD3, CHD8, AMER1, CDK2, WTIP, MOB1A, NOTCH2, CHD4, STK3, CCND3, FAT4, CDKN2B, WNT10B, TAOK3, PIK3CA, HIPK2, FZD4, SHC3, HMCN1, CSNK1E, MXD3, FRAT2, DTX1, CTBP1, ARAF, CCNE1, ERBB3, APH1A, SFRP2, CDK6, LZTR1, CDKN1B, FZD7, JAG2, MOB1B, PTPN14, LEF1, FRAT1, KSR1, AKT1, FZD9, ADAM10, DTX4, NTRK3, RFNG, APH1B, MET, PEA15, SFRP1, BRAF, RCE1, CDKN1A, NF1, DCHS1, TEAD2, FGFR1, TAOK2, TLE4, LLGL1, FGFR2, PIK3CB, HDAC1, FZD10, TSC2, MXI1, DVL1, RPS6KB1, DVL3, SFRP4, TLE1

Column: 41698_2024_546_MOESM3_ESM.xlsx-Supplementary_Data_12-Supplementary_Data_12_gene_lists_for_the_10_oncogenic_signaling_pathways
Genes (15): CCND3, RB1, CDK2, CCNE1, CDKN1A, CCND1, CDK4, E2F3, CDKN2C, CDKN2A, CDKN2B, CDKN1B, CDK6, CCND2, E2F1

Column: 41698_2024_546_MOESM3_ESM.xlsx-Supplementary_Data_12-Unnamed_1
Genes (38): STK4, MOB1B, TAOK2, WTIP, TEAD2, FAT4, SCRIB, LLGL2, YAP1, LATS2, PTPN14, TEAD3, TEAD1, STK3, CRB2, LLGL1, DCHS1, CRB3, LIMD1, FAT1, AJUBA, CSNK1E, FAT3, CSNK1D, HIPK2, HMCN1, LATS1, SAV1, TAOK3, TAOK1, WWC1, DCHS2, FAT2, CRB1, MOB1A, NF2, TEAD4, WWTR1

Column: 41698_2024_546_MOESM3_ESM.xlsx-Supplementary_Data_12-Unnamed_2
Genes (13): MYC, MXD4, MXD3, MXD1, MYCN, MNT, MXI1, MLX, MYCL, MAX, MLXIP, MGA, MLXIPL

Column: 41698_2024_546_MOESM3_ESM.xlsx-Supplementary_Data_12-Unnamed_3
Genes (70): MFNG, PSENEN, DLK1, FHL1, DTX3, RBPJ, ARRDC1, CTBP2, NOTCH1, RBX1, CNTN6, NOTCH4, FBXW7, SAP30, CNTN1, HEY1, MFAP5, MAML3, MFAP2, CTBP1, HES5, JAG1, DTX4, JAG2, MAML2, NUMBL, NUMB, EGFL7, LFNG, DLL3, NCSTN, HES1, CREBBP, KAT2B, HES2, DNER, DLL1, SNW1, MAML1, RFNG, PSEN2, ITCH, RBPJL, APH1B, SPEN, PSEN1, DTX3L, HDAC2, NCOR1, NRARP, NOTCH2, SKP1, CUL1, EP300, THBS2, DTX1, CIRSR, NCOR2, NOTCH3, ADAM10, HES4, HES3, HEY2, HEYL, APH1A, DTX2, DLL4, HDAC1, ADAM17, KDM5A

Column: 41698_2024_546_MOESM3_ESM.xlsx-Supplementary_Data_12-Unnamed_5
Genes (29): STK11, NPRL2, PIK3R1, MTOR, AKT2, RICTOR, PIK3CA, RHEB, NPRL3, DEPTOR, TSC1, PIK3CB, TSC2, EIF4EBP1, PDK1, INPP4B, AKT1S1, DEPDC5, AKT1, PIK3R2, RPS6KB1, RPTOR, RPS6, AKT3, MLST8, PIK3R3, PTEN, MAPKAP1, PPP2R1A

Column: 41698_2024_546_MOESM3_ESM.xlsx-Supplementary_Data_12-Unnamed_6
Genes (85): RET, SOS2, MAPK1, RASAL1, SHC4, KRAS, RASGRF1, MAP2K1, FGFR2, RASGRP4, ABL1, PEBP1, PTPN11, GRB2, RAC1, MAPK3, INSR, NTRK1, CBL, ICMT, SHC3, PDGFRB, SCRIB, NF1, NRAS, INSRR, JAK2, SOS1, IGF1R, RAF1, KIT, SHC1, ERBB2, EGFR, CBLC, DAB2IP, RASGRP1, RASAL3, ERRFI1, RCE1, NTRK2, RAPGEF2, IRS1, RASAL2, MAP2K2, CBLB, MRAS, ERF, ROS1, RASA3, PDGFRA, MET, RASGRP2, ERBB4, SHOC2, RASGRF2, FNTB, ERBB3, SPRED1, RAPGEF1, KSR2, FGFR1, ARHGAP35, SPRED2, SHC2, BRAF, PLXNB1, ARAF, NTRK3, FGFR3, FLT3, KSR1, HRAS, PPP1CA, SPRED3, RASA2, ALK, PEA15, RIT1, RASA1, PIN1, FGFR4, RASGRP3, IRS2, FNTA

Column: 41698_2024_546_MOESM3_ESM.xlsx-Supplementary_Data_12-Unnamed_7
Genes (7): ACVR2A, SMAD4, SMAD3, TGFBR1, ACVR1B, TGFBR2, SMAD2

Column: 41698_2024_546_MOESM3_ESM.xlsx-Supplementary_Data_12-Unnamed_8
Genes (6): TP53, MDM2, ATM, CHEK2, MDM4, RPS6KA3

Column: 41698_2024_546_MOESM3_ESM.xlsx-Supplementary_Data_12-Unnamed_9
Genes (68): FZD5, SFRP4, NDP, CHD4, WNT2, DKK4, WNT3A, TLE2, PORCN, FZD1, SFRP2, WNT8A, DVL1, APC, FZD4, AXIN1, DKK1, SOST, LEF1, DKK2, RSPO1, WNT5B, FRAT2, AXIN2, WNT1, FZD8, TCF7L1, WNT9B, CHD8, WNT7A, TLE1, LGR4, WNT6, FZD10, FRAT1, WNT4, SFRP5, ZNRF3, DVL3, FZD7, CTNNB1, LRP6, WNT10A, FZD2, RNF43, TCF7, WNT5A, TLE3, WNT11, DKK3, GSK3B, WNT7B, AMER1, LRP5, WNT16, LGR5, LZTR1, WNT8B, FZD3, DVL2, WIF1, FZD9, FZD6, TLE4, WNT9A, TCF7L2, WNT10B, SFRP1
